Paper: PMC10720086
Source: Rummagene, which extracts columns of genes from supplementary tables. Genes are given as human symbols even where the study used another organism, and not in the table's order.

Column: 10020_2023_758_MOESM2_ESM.xlsx-Table_S1-abbr
Caption: analyzed in this paper were obtained from the Gene Expression Omnibus (GEO) repository (https://www.ncbi.nlm.nih.gov/geo/) (GSE10914**2**)  Additional file 2: Table S1. NETs-related genes
Genes (23): DEFA3 CAT TKT LTF LYZ S100A9 LCP1 CTSG MNDA S100A8 PADI4 AZU1 S100A12 ACTG1 ACTN1 MPO PRTN3 ACTB MYH9 ACTN4 KRT10 ENO1 ELANE
